Source: Rummagene, which extracts columns of genes from supplementary tables. Genes are given as human symbols even where the study used another organism, and not in the table's order.

Genes (5): IFI16 IFI44 IFI6 IRF3 IRF9
Column: main.nxml--Gene_symbol
Caption: for expression of five additional ISGs which were not included in the Pathway Set (**Table 8**)  Effect of GSK983 in W12 and HKC cells on expression of other interferon-stimulated genes not in the Pathway SetIFI6IFI16IFI44IRF3IRF9

Paper: PMC7114156
